Source: Rummagene, which extracts columns of genes from supplementary tables. Genes are given as human symbols even where the study used another organism, and not in the table's order.

Genes (185): HRH4, GLRA1, FAAH, SIGMAR1, BCHE, RAF1, PRKCD, FNTA, CCR5, MTTP, FABP5, PTGS1, MAPK8, BACE1, AKR1C1, TRPV1, PTPN11, GSK3B, SLC16A1, PRKCH, FABP3, CDC7, FDFT1, CCNE1, ADORA2A, APOB, HIF1A, PARP1, NAMPT, NR1H3, ESR2, IDO1, CHRM2, PPM1B, NPY5R, GCG, NLRP3, PAM, PTPRF, CNR2, ALOX5, PPARA, HSD11B1, CYP2C19, SLC22A6, AKR1B10, EPHX1, PTGDR2, SLC6A4, ACACB, ABL1, PPARD, PDE4A, FABP4, ROCK2, PRKCG, ADRA2B, PDE4B, PTPN2, GLUL, PTPN1, LTB4R, SREBF2, CYP19A1, ATIC, TOP2A, CNR1, IL6, PRKCA, POLB, ACHE, PTGDR, CTSG, RORC, HSD17B2, ROCK1, PTPN6, ADORA3, SRD5A2, MAPK9, PTGES, GRIN2B, UGT2B7, PTGIR, SOAT1, QPCT, MAPK1, CA2, ESR1, HTR2B, SOAT2, DHCR7, PTPRC, MAPK3, C5AR1, PSEN2, AKR1C3, PTGER1, CMA1, CYP51A1, CYP26A1, HRH3, F2, FLT1, AR, NPC1L1, CTSD, FABP2, CDC25A, GPBAR1, FABP1, PLA2G1B, NOS2, RBP4, CASR, CES1, PDE4D, CDC25B, NR1H2, ITGAL, SCD, VCP, PLA2G2A, SERPINA6, ACP1, SLC6A2, CTSK, PTGER4, TOP1, EPAS1, NR1I2, PRKCE, PGR, CES2, NR1H4, PPARG, TAS2R31, TERT, PFKFB3, MAPK14, HMGCR, SIRT2, CYP26B1, VDR, AVPR1A, NR3C2, AKR1C2, SRD5A1, SLC6A3, PTPN13, RORB, SQLE, RXRB, PDE10A, NR3C1, PPP1CC, ENPP2, PSEN1, CYP17A1, PRKCQ, RORA, CTSB, FFAR4, AVPR2, NR1I3, PTGS2, CD81, PLA2G7, ALOX5AP, HSD11B2, PLA2G4A, FFAR1, DRD2, ALOX15, SHBG, CPT1A, ALOX12, KDR, F2R, G6PD, PTGER2, PREP, TRPA1, HSD17B3, CA1
Column: mmc1.docx-0-Gene_name
Caption: Supplementary data 1

Paper: PMC10638055
